Paper: PMC9477844
Gene lists read by software from the paper's tables and supplementary files (Rummagene). Names were converted to human gene symbols, whatever the organism studied; row order is not kept.

Column: 41598_2022_19591_MOESM1_ESM.docx-0-Unnamed_0
Caption: Glucose content was obtained with a colorimetric kit (Labtest®, Brazil). The concentrations of IL-6, IL-**1**  Supplementary Information
Genes (5): CCL2, IL10, IL17A, IL1RN, IL6
